Paper: PMC8586369
Gene lists read by software from the paper's tables and supplementary files (Rummagene). Names were converted to human gene symbols, whatever the organism studied; row order is not kept.

Column: 41467_2021_26771_MOESM3_ESM.xlsx-fig5_de_right-gene_id; 41467_2021_26771_MOESM3_ESM.xlsx-fig5_de_right-gene_name
Genes (7): BTG2 CAPNS1 CD38 GTF2A2 ICOSLG ITGAE ZRANB2
